Paper: PMC8926248
Gene lists read by software from the paper's tables and supplementary files (Rummagene). Names were converted to human gene symbols, whatever the organism studied; row order is not kept.

Column: pone.0264138.s001.docx-1-ABL1
Caption: In contrast, broader whole exome sequencing (WES; note all abbreviations/acronyms are available in the **S1 Appendix**)  Tables S1−S40.(DOCX)  Click here for additional data file
Genes (28): AURKB, AKT2, BCOR, ARFRP1, ATM, BARD1, APC, BCL6, AXIN1, ARID1A, ALOX12B, ATRX, ASXL1, AR, AKT1, BCL2L2, AKT3, BCORL1, ACVR1B, ARAF, ALK, BCL2L1, BAP1, AXL, AMER1, ATR, AURKA, BCL2

Column: pone.0264138.s001.docx-1-BRAF
Caption: In contrast, broader whole exome sequencing (WES; note all abbreviations/acronyms are available in the **S1 Appendix**)  Tables S1−S40.(DOCX)  Click here for additional data file
Genes (28): BRCA1, CALR, CASP8, CBFB, BTK, CDK12, CD70, BTG2, CDH1, BRCA2, CCND1, CDK4, BRIP1, CD22, CD79A, CDC73, BTG1, CDK6, CARD11, CBL, CD274, EMSY, CD79B, CCNE1, CCND3, CDK8, CCND2, BRD4

Column: pone.0264138.s001.docx-1-CDKN1A
Caption: In contrast, broader whole exome sequencing (WES; note all abbreviations/acronyms are available in the **S1 Appendix**)  Tables S1−S40.(DOCX)  Click here for additional data file
Genes (28): EP300, EED, CTCF, CDKN1B, CTNNB1, DOT1L, CSF3R, CHEK1, CREBBP, DNMT3A, CDKN2C, CHEK2, CYP17A1, CUL4A, CXCR4, CUL3, DAXX, DIS3, DDR2, CSF1R, DDR1, CDKN2B, CRKL, EGFR, CDKN2A, CEBPA, CIC, CTNNA1

Column: pone.0264138.s001.docx-1-EPHA3
Caption: In contrast, broader whole exome sequencing (WES; note all abbreviations/acronyms are available in the **S1 Appendix**)  Tables S1−S40.(DOCX)  Click here for additional data file
Genes (28): ERBB3, ERBB2, FGF3, FGFR3, ERRFI1, ESR1, FANCC, FGFR1, FGF4, FANCL, ERG, FAS, FGF10, TENT5C, FGF6, FANCG, FGF12, EPHB1, FGFR2, ERBB4, FBXW7, FGF14, EPHB4, FGF19, ERCC4, FANCA, FGF23, EZH2

Column: pone.0264138.s001.docx-1-FGFR4
Caption: In contrast, broader whole exome sequencing (WES; note all abbreviations/acronyms are available in the **S1 Appendix**)  Tables S1−S40.(DOCX)  Click here for additional data file
Genes (27): IKBKE, HNF1A, GABRA6, GRM3, GATA6, GNA11, FOXL2, HDAC1, FH, GNA13, HRAS, H3-3A, HSD3B1, FLCN, GSK3B, FUBP1, GATA4, GNAS, FLT3, HGF, ID3, GNAQ, GATA3, IDH2, IDH1, IGF1R, FLT1

Column: pone.0264138.s001.docx-1-IKZF1
Caption: In contrast, broader whole exome sequencing (WES; note all abbreviations/acronyms are available in the **S1 Appendix**)  Tables S1−S40.(DOCX)  Click here for additional data file
Genes (26): KDR, KDM5A, LTK, MAF, KRAS, KLHL6, MAP3K13, KEAP1, KDM5C, MAP2K1, JAK2, KIT, JAK1, KDM6A, IRS2, KEL, MAPK1, JUN, JAK3, INPP4B, IRF4, MAP3K1, LYN, IRF2, MAP2K2, MAP2K4

Column: pone.0264138.s001.docx-1-MCL1
Caption: In contrast, broader whole exome sequencing (WES; note all abbreviations/acronyms are available in the **S1 Appendix**)  Tables S1−S40.(DOCX)  Click here for additional data file
Genes (28): NF2, MSH6, MDM4, MKNK1, MTOR, MSH3, MERTK, MYC, MPL, MDM2, MTAP, MYCN, MEN1, MYD88, MED12, MYCL, NF1, NFKBIA, NBN, MST1R, MEF2B, MUTYH, MLH1, MITF, MET, MSH2, MRE11, NFE2L2

Column: pone.0264138.s001.docx-1-NKX2-1
Caption: In contrast, broader whole exome sequencing (WES; note all abbreviations/acronyms are available in the **S1 Appendix**)  Tables S1−S40.(DOCX)  Click here for additional data file
Genes (28): PDCD1LG2, NTRK1, NRAS, PIK3CB, PDGFRB, PALB2, P2RY8, PARP3, NPM1, PDCD1, PIM1, PIK3R1, PBRM1, NTRK2, NTRK3, PDK1, NOTCH3, PDGFRA, PIK3CA, PARP1, PRKN, PAX5, PIK3C2B, PARP2, NOTCH1, PIK3C2G, NOTCH2, NT5C2

Column: pone.0264138.s001.docx-1-PMS2
Caption: In contrast, broader whole exome sequencing (WES; note all abbreviations/acronyms are available in the **S1 Appendix**)  Tables S1−S40.(DOCX)  Click here for additional data file
Genes (28): REL, RAD51B, PPP2R1A, RAF1, PPP2R2A, RAD51, RAD51C, RAD54L, RARA, RB1, RAC1, RICTOR, POLE, PRKAR1A, PPARG, PRDM1, QKI, PTPN11, RBM10, PTPRO, RAD21, RAD51D, PTEN, POLD1, PTCH1, PRKCI, RAD52, RET

Column: pone.0264138.s001.docx-1-RNF43
Caption: In contrast, broader whole exome sequencing (WES; note all abbreviations/acronyms are available in the **S1 Appendix**)  Tables S1−S40.(DOCX)  Click here for additional data file
Genes (28): SUFU, SOX2, TBX3, SMAD4, SDHA, SMAD2, SDHC, SRC, SF3B1, SGK1, SPEN, SNCAIP, RPTOR, SPOP, STK11, ROS1, SOCS1, SOX9, SDHB, TEK, SMARCB1, SETD2, SYK, SDHD, SMARCA4, STAT3, STAG2, SMO

Column: pone.0264138.s001.docx-1-TET2
Caption: In contrast, broader whole exome sequencing (WES; note all abbreviations/acronyms are available in the **S1 Appendix**)  Tables S1−S40.(DOCX)  Click here for additional data file
Genes (18): NSD2, TGFBR2, U2AF1, NSD3, VEGFA, XPO1, VHL, TIPARP, WT1, TYRO3, ZNF703, TNFRSF14, TSC2, TP53, ZNF217, TNFAIP3, TSC1, XRCC2
